Source: Rummagene, which extracts columns of genes from supplementary tables. Genes are given as human symbols even where the study used another organism, and not in the table's order.

Genes (24): NUP93, TPR, POM121, NUP54, NUP133, NUP214, NUP88, NUP153, NUP85, NUP37, AAAS, SEH1L, NUP62, NUP188, NUP155, NUP107, NUP50, NUP160, NUP42, SEC13, NUP43, NUP205, NUP35, AHCTF1
Column: v1.xml-Table_1-Protein_Symbol

Genes (12): NUP37, NUP107, NUP43, NUP62, NUP93, NUP160, NDC1, NUP188, NUP205, NUP153, NUP155, NUP210
Column: v1.xml-Table_2-Gene_Name

Paper: PMC7394472
